Paper: PMC12335816 (part 2 of 13)
Source: Rummagene, which extracts columns of genes from supplementary tables. Genes are given as human symbols even where the study used another organism, and not in the table's order.

Column: NIHMS2099510-supplement-3.xlsx-DLAM_gene_sets-Unnamed_14
Genes (299): XYLT1, TPCN1, CERT1, PGBD5, AXL, CTSL, NHSL1, SPATS2L, SNX30, LGMN, TRIM14, STARD9, ANKRD10, ARID5B, SPAG9, TEX2, GPD2, DENND2D, FRMD4B, RENBP, SLC11A2, SGK1, PPFIBP2, ACOT11, ARHGAP18, GAB1, EIF2AK2, ASAH1, AHI1, CLN8, LTA4H, SLC15A3, MANBA, CYP27A1, PLEKHA2, NAGK, DENND4C, VPS8, LITAF, PLA2G7, XPR1, APOC1, ASAP1, SLC27A1, SH3BGRL, SMS, SH3RF1, MINK1, TIGD4, ABCA1, MACROH2A1, IMMP2L, GSDME, CORO1C, SQSTM1, CTSD, SPATA7, SLC36A1, PDE8A, SCARB2, ATP6V1C1, NAP1L1, TTC3, FNDC3B, FKBP15, TNFSF13B, PRKACB, FARP1, DOCK5, PDGFC, CDK14, GPRIN3, SULT1C2, PPM1H, GPNMB, RASSF3, STX3, CCDC91, SASH1, ASTN2, SWAP70, MGLL, ESR1, ATG16L2, RALGAPA2, PLD3, IFI44L, TMEM255A, IQGAP1, NOTCH2, SLC18B1, TFEC, SORBS3, DAB2, TGFBR1, KCTD7, RAP2B, PHLPP1, IGF2R, ATP6V1B2, ABCC5, MYO1D, RNF220, PDE7B, HIVEP1, MX1, SIGLEC1, MBP, FCGR2B, GYPC, ITGAX, SYNE1, SCIN, TRERF1, KLHL24, SUSD1, FNIP2, ATP6V0A1, ARHGEF10L, ACER3, TLR5, CD9, GGA1, SLC37A2, MAFB, GSAP, EYA2, PDE4DIP, PRKCE, SNX24, HPCAL1, RGS12, SLC11A1, CENPP, OSBPL3, CDR2, TMCC1, CD83, DIP2C, SLC2A9, SPIRE1, QTMAN, IFNAR2, PLXND1, MYO5A, MS4A7, PTPRG, SPART, MCTP1, DPEP2, LPL, MAN1A1, NR3C2, TANK, LRRK2, ANXA2, TANGO2, KLF7, GAS2L3, MFHAS1, NPL, DOCK1, ATG7, RHOQ, LIPA, EDA, ALPK1, IFI44, P2RY8, SGPP1, MITF, ST3GAL1, HSD17B14, CADM1, CPM, ZC3H12C, WWP1, UGCG, ARFIP1, PDE4B, MSR1, NCOA7, SAMD4A, MYO1E, PPARGC1B, XAF1, RRAGD, IQGAP2, FOXP1, NUPR1, SOAT1, DRAM2, NBPF1, MAP4K3, ABHD2, OSBPL8, LGALS3, FKBP5, TMEM144, TMEM51, ZNF804A, FCHO2, ZNF438, SDCBP, TNFAIP2, TNS1, COLEC12, ANOS1, SAMD12, LYPLAL1, KIF1B, VIM, CHN2, NAALADL2, HRH1, FGGY, CYTH1, TMEM117, ABCC3, ACSL1, BICD1, CPEB4, KCNAB2, CAPG, SRGAP3, RASGRP3, TIMP2, IL15, MAP3K2, TRAF3, ELL2, SLC47A1, GRAMD4, SH3PXD2A, WIPF3, SERINC5, HS2ST1, ANKRD28, TNPO1, TXNRD1, DTNA, PPARG, REV3L, IFITM10, PDCD4, WDPCP, RASGEF1B, STARD13, ANK2, MGAT1, KCNJ5, HGF, SLC25A13, PPM1L, PBX3, KCNMA1, CPQ, RBM47, ZFYVE16, TANC2, NEK6, IGF1R, DMXL2, NCEH1, NPAS3, MYO10, SCARB1, LCORL, PLXNC1, NRP2, GPATCH2L, MTSS1, PCM1, RNF13, PARVG, FMN1, GAS7, DLG2, ZNF618, DOP1B, TRPM7, CD44, MX2, ENOSF1, RORA, PILRA, DPYD, FPR3, LAMP2, TPRG1, MYO9A, PEAK1, CNTLN, TTC7B, AGAP1, SLC38A6, MFSD1, APOE, ARAP1

Column: NIHMS2099510-supplement-3.xlsx-DLAM_gene_sets-Unnamed_15
Genes (447): RPL3, NCEH1, ATP1B3, CD63, PKM, JUND, RPS26, OAZ1, CALM2, RPL14, DPEP2, CALR, C1QA, TMA7, COX5A, EIF1, CREG1, AIF1, LGALS1, HSPA5, RPL27, CPVL, PFN1, RPS12, RPS5, MARCKS, UBC, RNH1, HINT1, RPL36AL, BCAP31, SKP1, PLAAT3, CD9, SPP1, TPRG1, APLP2, RPL18, RPL27A, LIPA, FPR1, GLUL, DOP1B, NUDC, LAMP2, RPL12, RPL23, FCGR2A, ELOB, GAPDH, CFL1, RPL24, PYCARD, RPL29, PTPRG, RPL4, RPS20, GGA1, FXYD5, TMSB4X, RPL28, RPSA, BET1L, TYROBP, MBP, SOAT1, RPS28, PTMA, CTSS, ARPC5, AP2M1, RPL7, ACTG1, CTSL, MITF, ATP5PF, CLIC1, CTSB, LDHB, SGK1, GAS7, ATP5F1D, RPL9, DYNLRB1, ISCU, GSTP1, YWHAH, FTL, ARPC1B, LDHA, NDUFB2, RPL37, ARID5B, TXNRD1, MGAT1, NDUFB1, CEBPA, FPR3, TOMM20, VIM, H1-10, PLA2G7, CTSH, TUBB, COX5B, UBXN1, ATG7, RPL31, SQSTM1, IER5L, AKR1A1, TOMM7, RPS14, BEX4, SLC25A6, HLA-DRA, RPS29, ATP5MG, RPL15, SERF2, PPIB, CHCHD10, RPL10, NACA, PEBP1, TPI1, DNASE2, TMED9, RPL34, CTSZ, UBB, EEF1A1, NARS1, CFD, HLA-DQB1, RPL38, COX6A1, RPS8, HMOX1, AKR1B1, EIF4G2, PRDX1, SRGN, ANXA2, HLA-A, RPL22, SEC62, BLVRB, RPL11, DMXL2, PNRC1, ATP5F1E, C3AR1, PSAP, ITGB2, NUCLEOLIN, DNAJA1, H3-3B, FCGRT, ATP1B1, RPL6, SAMD4A, RPL13, ANKUB1, MS4A7, HSPB1, ATP5ME, CXCL16, RPL32, LPL, RPL5, NDUFA1, GPNMB, SH3BGRL3, RPLP1, TNFAIP2, HSPA8, LITAF, BRI3, HLA-DRB1, CYBA, CADM1, MORF4L1, ATP6V1F, NOTCH2, SUSD1, TGOLN2, COX8A, SERBP1, SH3PXD2A, ITGAX, HMGB1, ANXA5, PSMB6, ARHGDIA, RPS27A, CD14, NAGK, HSP90AB1, FARP1, DPP7, FCER1G, RPS21, HSP90AA1, APOC1, HLA-B, YWHAE, ATP6AP1, GPX4, ENO1, ARL6IP5, RPS27, YBX1, COX4I1, SLC25A3, CALM1, HLA-DPA1, FGL2, RPS18, RPL35A, LAPTM4A, RASGEF1B, SEC31B, NDUFB7, DHRS7, CST3, CEBPD, CSTB, ATP6AP2, RTN3, NBPF1, RPS9, UBA52, ATP5F1B, SET, ITGB1, GPD2, PLEK, LAMP1, RACK1, TUBA1A, XYLT1, BSG, OLR1, RPS4X, KCNJ5, PSMA7, EIF3K, PRKCE, S100A11, UGCG, CD164, TSPO, ASAH1, FKBP2, CPM, UQCRB, TREM2, NPL, ABCC3, APOE, MYO1E, IFI30, AXL, CHCHD2, ACSL1, BST2, ZNF804A, CD68, SPCS1, LTA4H, CTSD, EEF1B2, TMBIM6, PSMB1, TPP1, IFITM3, RPL23A, SDCBP, KLF6, DBI, ACTB, NRP2, PFDN5, SAP18, HERPUD1, IGF2R, HLA-DQA1, RPS23, HNRNPK, RPL13A, HM13, PCBP1, SCIN, APP, RPL35, SEPTIN7, C1QC, ESR1, RPLP0, TYMP, MYL6, RPL26, VAMP8, PPARG, NAP1L1, GUK1, CD81, DYNC1I2, PARVG, ALDOA, VPS28, IQGAP1, CANX, PDIA3, VEGFB, SSR4, TUBA1B, NPM1, TIMP2, MAFB, FCGR3A, STARD13, YWHAB, RPS2, RBX1, C1QB, GPX1, TPT1, EEF2, GRN, FCGR1A, SLC3A2, RPS15, CYBB, HLA-DMB, M6PR, RPS13, GNAS, RAN, RENBP, UQCR10, MGST3, MGLL, SMS, ATP5MC3, SERP1, IGSF6, RPS16, FTH1, CD37, EEF1D, HSP90B1, SWAP70, S100A6, RPL10A, TANC2, ARF1, ATP6V0B, CAPG, MSR1, ARPC3, RPS24, HLA-DMA, NUPR1, MESD, RPS6, RPL19, TLN1, RPL37A, HLA-DPB1, RPLP2, RPS3, FRMD4B, DDX24, LGALS9, NOP53, ATP5MC2, LGALS3, SELENOW, SRP14, RPS11, DRAP1, HLA-E, EMP3, TXNIP, RPS15A, RPL36, RPS19, HLA-DRB5, B2M, CDV3, CD59, GABARAPL2, KCTD12, TALDO1, RPL7A, NDUFB9, RABAC1, EIF5, RHOA, ST13, DAB2, FAU, RPS7, CD99, NPC2, ATOX1, SLC11A1, SLC15A3, BTG1, RPL8, RPL21, RPL30, PARK7, IFI6, SPIRE1, POMP, FNIP2, GM2A, SCARB2, ABCA1, EDF1, GYPC, TMSB10, EYA2, SARAF, MX2, BTF3, CD83, HLA-C, DPYD, COX7C, PPIA, ACER3, EID1, OST4, CLN8, PPT1, RPS25, MX1, TCEAL4, RPL18A, RPS3A, IQGAP2, PLD3, COX6B1

Column: NIHMS2099510-supplement-3.xlsx-DLAM_gene_sets-Unnamed_16
Genes (238): APLP2, FOLR2, DDX24, RPS5, RAC1, TUBB, RPL27A, B2M, RPL6, RPL5, FAU, RPL35A, ADGRG1, GLUL, HLA-DPB1, ACTG1, RPL7A, RPL14, CD63, CTSZ, EEF1A1, PTMA, RPL13A, HLA-C, RPS15, FCGR3A, HERPUD1, BTF3, ACY3, NINJ1, CEBPB, RPS29, PYCARD, RPS14, EEF1B2, CCND1, RPS3, PTTG1IP, RPS11, FGL2, HLA-DQA1, RPLP1, RACK1, TMT1A, CYBB, SERF2, RPS7, C1QB, RPS20, RPS2, RPL36, RPL10A, RPS18, RPS15A, CX3CR1, GSTP1, AIF1, ARPC3, PPIA, FCGR1A, YWHAH, HMGB1, CD14, FCER1G, HLA-B, TXNIP, PCED1B, SARAF, CTSS, CD37, TLN1, RPL36AL, LAT2, SLC2A5, RPL38, PSMA7, BHLHE41, PFN1, RPL15, OTULINL, RPL37A, RPL27, APOE, ATP5F1E, TMSB4X, RPL34, COX4I1, RPS25, NUCLEOLIN, RPS8, PMEPA1, SEMA4D, GPX1, HSP90AA1, FCGRT, GIMAP4, APMAP, RPS9, SPCS1, SCAMP2, MYL12B, CORO1A, ATP5MC2, RPS13, HNRNPK, SSR4, PLAT, RPS6, RPL12, RPS19, MED12L, TMIGD3, SUSD3, RPL3, PNRC1, RPS4X, HSP90AB1, SEC62, MYL6, RPL32, RAB11A, H3-3B, ATP6V0B, RPL13, RNASET2, C1QC, ARL6IP5, DLEU7, CLEC9A, MNDA, FAM177B, EIF1, PDIA3, MCF2L2, HSP90B1, GIMAP1, RPL37, CCDC200, P2RY13, FTH1, PDIA6, OAZ1, FILIP1L, CYBA, TREM2, NACA, RPL29, RGS19, YWHAB, ZFP36L2, CNPY3, RPL18A, RPL11, SET, VSIG4, LST1, RPL28, SRP14, MARCKS, TMBIM6, ERP29, FSCN1, HLA-DRA, CD68, TUBA1B, ARPC1B, SRGN, RPLP2, IGSF6, ITM2C, CST3, RPL23A, RPS12, HLA-DMA, RPS16, CALR, CALM2, PSAP, PLD4, RPS23, TYROBP, RPL9, RPL30, RPL24, HLA-A, C1QA, NPC2, SELPLG, HLA-DPA1, CALM1, CFL1, USP53, RPL35, CYTL1, SERPINB9, ALOX5AP, PPIB, BST2, LAPTM5, TMEM119, GPX4, GPR34, RPS26, RPL18, TMSB10, UBC, HTRA1, HLA-DMB, CD99, CD81, C3AR1, RPS21, CCDC47, ITGB2, RPL10, RPS3A, HCST, RPL21, RPS28, S100A11, GAPDH, OGFRL1, FTL, RPS27, HLA-DRB5, HLA-DRB1, OLFML3, UBA52, DHRS7, RPL19, RPL8, RPS24, TPT1, HSPA5, ACTB, RPS27A, HLA-E, CANX

Column: NIHMS2099510-supplement-3.xlsx-DLAM_gene_sets-Unnamed_17; NIHMS2099510-supplement-3.xlsx-DLAM_gene_sets-Unnamed_37
Genes (42): OAS3, OAS2, TYMP, IFI44L, ADAR, RIGI, SAMD9L, HLA-DRA, HERC6, OAS1, LAP3, PARP9, EPSTI1, EIF2AK2, IFIT2, IFI6, FGL2, TRIM22, STAT1, DDX60, PARP14, ISG15, B2M, IFIT1, CMPK2, RSAD2, XAF1, DDX60L, TNFSF13B, PLSCR1, TRIM5, MX2, HLA-B, IFI44, SP110, IFIT3, USP18, MX1, IRF7, ZC3HAV1, HERC5, SLFN5

Column: NIHMS2099510-supplement-3.xlsx-DLAM_gene_sets-Unnamed_18
Genes (295): PRPF40B, THUMPD1, ARFGAP2, ARSG, LYZ, SELPLG, DHRS7, PLD3, ATP6AP1, NPC2, HTRA1, PLD4, ZNF7, OLFML3, F13A1, TAX1BP1, CD164, KCNK6, NCF1, VASH1, COMT, POR, SELENOP, DNMT3A, C5orf15, KHDC4, CEPT1, C2, RBM23, SPSB3, LGMN, HLA-DRB1, HLA-DPA1, RYR1, IRAG2, TIPE2, CHD6, LIMD2, LPCAT2, RICTOR, NT5C, SAMSN1, PTPRC, TNFRSF13C, GPM6B, NINJ1, AOAH, TLR4, ZFP36L2, NME3, FMNL3, ADPGK, C1QA, SUMF2, LPAR5, SERPINF1, DDOST, MILR1, HIVEP3, PCMTD1, PJA2, SPG11, KLHDC2, YIPF4, SRGAP2B, LPAR6, HLA-DPB1, DELE1, LUZP1, ARID3A, TREM2, FOLR2, CD9, CD59, UVRAG, OGT, CYBA, GPR155, DOCK4, RNF13, SLC67A1, YPEL2, ZMYM2, CD47, RPS4Y1, FBXL15, SIGLEC10, ARMH4, FRMD4A, P2RX4, UNC50, CXCL16, NDRG2, IKBKB, TM9SF2, ARHGAP27, GLIPR1, ARID4B, DIP2A, CTSL, WDFY2, GRINA, ARAP1, TMEM119, ARHGAP24, WIPI1, ANKRD44, AFF4, TNFSF10, GRN, ABCD4, ADRB2, NCK1, GAB3, OGA, ATF6B, MRNIP, TMEM165, TRAF3IP3, ABHD3, ELF2, DOCK8, RASSF4, DEGS1, FNIP1, CSGALNACT1, CX3CR1, SF3B1, MAN2C1, ZNF791, HLA-DRA, MIDEAS, GGA1, MACO1, SNAP23, DGKZ, CIITA, RIN3, PRKCD, HLA-DMB, IRF5, REEP4, ATXN2, EBI3, SRSF7, RNF149, VPS35, MS4A4A, EPM2AIP1, C1QC, ACSL3, ARHGEF40, ERV3-1, TRIM22, CD68, CDK5RAP3, HLA-DQB1, LTC4S, INKA1, BLNK, HLA-C, ZNF518A, P2RY12, MS4A7, CBR4, CIRBP, CTSS, A2M, FGF20, NDFIP1, PLAT, DAGLB, PAG1, IL16, HS3ST1, CXADR, BCAP31, LAPTM4A, OTULINL, IL18BP, TMEM176B, ABI2, SLC43A2, CD37, MTF2, ARHGAP22, IRF9, STING1, IL10RA, LMBRD1, HLA-DMA, CMTR2, EVL, ANKRD10, PRKAG2, PCF11, SUSD3, PILRA, IGSF6, FMNL1, ACY3, SMARCC2, ATP6AP2, IFFO1, KCNMB1, HELZ, MAML1, GIMAP1, PTAFR, SERINC1, FCGR3A, PRCP, CD74, SERPINA1, RNASET2, APOC2, C1QB, PIH1D1, TM6SF1, CACNB4, C1orf56, TMEM150A, BCO2, PFKFB3, FGL2, ADORA3, ADAP2, LAMP1, CHMP1B, ASAH1, TMX1, MS4A6A, SYNGR2, ARHGAP12, FCGRT, PAN3, ARL6IP5, DTX2, CHD1, CTTNBP2NL, CFD, NHLRC3, HPS4, RSRP1, LIPA, SLC35F6, ITM2B, MARCKS, HLA-DQA1, NCSTN, C6orf62, PAPOLG, CD63, HEXA, FEZ2, GIMAP4, HLA-E, GGNBP2, AXL, MEMO1, ZNF207, TMEM86A, HOOK2, SDCCAG8, FCGR2A, SLC50A1, CCND1, ECHDC2, GAL3ST4, ATP6V0E1, TBXAS1, SLC29A3, DNASE2, CYBB, LONP2, PPP1R3E, CMTM7, NCKAP1L, SLC30A7, CLK4, HSD17B11, HNRNPDL, CRYZL1, GPR82, WAC, BIN2, ZSWIM6, SRRM1, RHOT2, YWHAH, SARAF, TRIM13, ATXN3, MGAT4A, P2RY13

Column: NIHMS2099510-supplement-3.xlsx-DLAM_gene_sets-Unnamed_19
Genes (211): ERH, UBE2L6, SPHK1, HNRNPF, COX8A, FDPS, SLCO2B1, RGS18, ELF1, TMEM160, SDC2, SP110, PARP2, DDX11, LGALS3BP, MAP2K3, INAFM1, HPRT1, IFIT2, SMC1B, MPHOSPH8, NUDT1, SNRNP27, SKA3, NAA38, NR4A2, TIMELESS, SLC35E3, ADM, IFI44, PLAC8, BTBD6, PIGX, TEDC2, CENPQ, EGR1, KIF18B, FHL3, NCAPD2, MAGOHB, CCNH, SERTAD1, CCNB2, EHD4, PAXX, ANKRD36C, CENPP, RCC1, PSMG1, JUNB, COPRS, NUP210, GINS1, TOPBP1, PA2G4, PTMA, KIF20B, COA1, KIF20A, PBK, MSH6, BRCA1, CALM3, TMUB1, CIT, RBP7, RHEB, CELF2, BLOC1S1, PLK3, CDC45, ABHD1, LMNB2, STX11, PXMP2, SET, H3-5, MCM6, H4C5, NEDD9, SGK1, SNRPD1, VRK1, CSRNP1, RAD54L, CHCHD10, NDUFA6, HAUS5, NMT2, SUPT16H, BRD8, LSM4, DHRS9, MAML3, CD69, VMA21, ITPR2, POLD2, FOXP1, ISOC1, ACTL6A, COMMD4, TMEM14C, RUMY2, MRPL23, LGALS1, ABCG2, SH3D19, STAB1, PTGS2, PLEKHO2, KIF15, UBN2, POLD1, DDX51, MIDN, BCAS2, DRAXIN, MYLIP, ACE, HNRNPAB, TSC22D3, RBBP4, RAD51, RIN2, ANLN, RABGAP1L, SRGAP2, CENPE, SKA1, HMGN1, AP2S1, EIF2AK2, H1-10, LUC7L2, HLA-DQA1, DIAPH3, UQCRQ, BRIP1, ATP6V1B2, OAS3, SLC2A4RG, CNTRL, RANBP1, KIF2C, GINS4, TMEM97, NENF, KCNJ3, DDB2, GPSM2, NDUFB1, NFKBIA, ZNF331, WDHD1, LSM2, ASRGL1, TUBA1B, ESPL1, IFRD1, SNRPF, NRROS, DEPDC1, HAUS2, CASP2, LYVE1, EGR3, TMEM14B, POLD3, CAMTA1, RPL26, MCM10, IDI1, CEBPD, EGR2, RACGAP1, WDR90, COXFA4, TROAP, S100A8, EIF4E, DERA, DCTPP1, PTCH2, LCP2, SPC25, DUSP18, BTG3, ATF3, IER3, ACTN4, CSF1, DDX19A, CENPL, RBM17, DRC8, SELPLG, ANAPC11, ZDHHC12, ANKRD22, GLO1, HLA-G, RAN, LIMS1, CENPA, UPF3A, E2F2, HMGCL, HP1BP3, NAV3, SHISA5

Column: NIHMS2099510-supplement-3.xlsx-DLAM_gene_sets-Unnamed_20
Genes (179): TMEM117, RASSF3, PDE4DIP, OLR1, CEBPA, TNFAIP2, ARID5B, RHOQ, ASAH1, STK10, MAFB, ACSL1, NOTCH2, ALCAM, CYTH3, GLDN, PEAK1, RBM47, PDE3B, CREG1, DOP1B, KLHL6, STARD13, NAGK, ADK, PDE8A, DENND2B, PARVG, SAMSN1, TMEM144, MITF, P2RX7, SQSTM1, GPNMB, LITAF, MACROH2A1, MTSS1, SAMD12, CD83, RTTN, CPQ, SLC18B1, LIMS1, KLF6, ZNF804A, WIPF3, NRP2, A2M, TMEM51, RASGRP3, TFEC, GGA1, SWAP70, RABEP1, CUEDC1, TTC7B, CACNA1A, ZNF618, NHSL1, SLC11A2, NAP1L1, MAN1A1, CHSY3, UGCG, GNB4, ATP6V0A1, ABCA1, CDK6, GK, GYPC, MAP3K2, KCNMA1, RGS12, BICD1, PIK3IP1, TREM2, BNC2, SCARB2, DMXL2, MSR1, SMS, MERTK, ATG16L2, ZNF438, DIP2C, LOXL3, MYO9B, PLCL1, ATP6V1B2, MGLL, SCIN, DSCAM, GPD2, FRMD4B, LGMN, FNIP2, STEAP1B, RNF13, SDCBP, ASAP1, SPATS2L, TGFBR1, SLC1A3, SH3PXD2A, TPCN1, SOAT1, PADI2, SH3RF1, MYO1E, CYTH1, KCNJ5, RNF130, SPP1, PTPRG, APOE, PSAP, HPCAL1, GSAP, FMNL2, NR3C1, P2RX4, CPM, PIK3R5, DENND4C, CD84, PPARG, ACER3, FAM20C, PLA2G7, SMAD3, PLXND1, ANOS1, LIPA, ZC3H12C, CERT1, TPRG1, ANKRD10, GAS7, IQGAP2, TTYH3, OSBPL8, MAP4K3, SOCS6, DPYD, ABHD2, GTF2IRD1, RALGAPA2, FARP1, DNAAF9, SERINC5, SAMD4A, ITGAX, NAALADL2, FMN1, DTNA, CADM1, ELL2, TANC2, ATG7, PLXDC2, SNX24, MGAT1, PDGFC, ABCC5, FNDC3B, NPL, SGK1, SNX30, SNX29, PRKCE, EEPD1, XYLT1, PDGFB, IQGAP1, TBC1D16, SPIRE1, ARHGEF10L, SUSD1, ARFIP1

Column: NIHMS2099510-supplement-3.xlsx-DLAM_gene_sets-Unnamed_21
Genes (360): ABCA1, JUND, FBXO42, HPCAL1, CD300A, CTSB, DGKD, RNMT, PELI1, P4HA1, ANKRD12, SREBF2, NAMPT, TTC7A, PDE4A, CEBPD, DPYD, LPCAT1, MBP, ZC3HAV1, TBC1D22A, OLR1, PAPOLG, MBNL2, SNX9, PTP4A2, PLSCR1, LRRFIP1, GTF2IRD1, MINK1, EGLN1, FNIP2, ELL, SLC25A36, FMNL1, PARVB, SSH2, LIMK2, CDKN1A, CHD1, STAT3, MIMS1, RAB20, DDIT4, NUMB, PGK1, SRGAP1, GPR155, TNFAIP8, SLC43A2, WDR45B, SNX25, PCSK5, SAMSN1, MALT1, YEATS2, ZMYM2, PRKAG2, PEAK1, VPS26A, CYRIA, RBPJ, CD83, ZFP36, SLC25A37, CCNL1, ZHX2, B2M, TRA2B, CXCR4, MCL1, SLC7A5, HSPA9, SLC22A23, IQGAP2, H3-3A, SH3TC1, VAPA, INSIG2, RLF, USP37, YBX3, TBC1D8, ETS2, PHF20, VEGFA, CREM, SWAP70, ELF2, APP, TBC1D2B, GLIS3, REV3L, KDM3A, MAN1A1, ERO1A, DDX3X, PPP1CB, ESYT2, SQSTM1, AP2A2, PPP4R1, SBF2, SHMT1, FNDC3A, PFKFB3, HIVEP2, SIRAL2, FOS, RCOR1, JDP2, GAPDH, SYTL3, TRAF3, TPM4, BCAT1, HSPA1B, BTAF1, ATF6, UST, CPVL, ETV6, MOB3B, EPB41L3, MB21D2, ACSL1, FTH1, CHST15, DOCK4, B4GALT1, AFF4, ADAM9, HLA-B, CHSY1, CUX1, PADI2, PLEKHA2, BTG1, DHRS3, IL10RA, GPRIN3, RXRA, LRRK2, RBM39, FCGR2A, GGA2, OXSR1, RGS1, TFRC, FOXP1, IL4R, WBP1L, HSP90AB1, RANBP2, DENND5A, BASP1, MAN2A1, H2AC6, GRAMD4, PKM, MAP3K2, MGAT1, FAM13A, GPBP1, GOLGA4, ARHGEF7, HSP90AA1, ZBTB1, TCF4, BANP, RIN3, SMCHD1, PTK2B, PTGES3, MFSD1, PDK1, ADGRE2, DENND1A, SORT1, UBA6, THEMIS2, RAPGEF1, IFRD1, AGO2, DUSP16, JARID2, RHOQ, SH3PXD2B, NUP58, ZMIZ1, ASAH1, ATP1B3, ELL2, GNA13, FMNL2, ARFGAP3, GPD2, ARID5B, IRS2, ST3GAL1, RASSF3, PPARD, HAMP, UBE2R2, NGLY1, PGS1, RAB1A, HEATR3, ZNF292, BCL6, TBC1D14, SPP1, DUSP1, LITAF, IQGAP1, LIMS1, CABLES1, WIPI1, RAB31, PTPN2, PSAP, IL1RAP, RNF149, FAM162A, ASAP1, SLC11A1, UBXN2B, UBA2, HSPH1, TNFSF13B, GLUL, KMT2E, PIK3IP1, ZNF331, RAB8B, SERINC5, ITSN1, PNRC1, GNA12, WIPI2, SREBF1, PRKCE, PDE3B, TET2, SPAG9, SLC16A3, DHX34, COPA, PDCD4, DNM2, CD163, GBE1, UBC, MAP3K8, AUTS2, SIPA1L1, FOSL2, PDK3, HLA-A, DARS1, KSR1, TOP1, SGK1, PDE8A, USP36, RASSF2, MYO9B, SLC2A3, AKAP13, ANKRD11, ARID4B, UBASH3B, PTPN1, PTPRM, KDM2A, PCNX1, KLHL24, NEDD4L, ZNF277, IRAK3, RNF144B, ARHGAP18, TYMP, PHF21A, MAT2A, MSR1, PDGFB, GPI, MAD1L1, WSB1, TOM1, TMEM51, RPS6KA2, RPS6KA3, TUBGCP2, FCHO2, KYNU, ZNF654, SPTLC3, RILPL2, GRB2, PDE4B, HK2, ATP13A3, PLAUR, PRDM1, UBE2B, GPR183, CSNK1D, JUNB, SDCBP, TANC2, CERK, KDM4C, GK, SRGN, ENO1, SAT1, SLC2A5, KDM4B, H3-3B, C5AR1, PDE4DIP, TNFRSF1B, THRB, HSD17B4, KLHL6, INPP4A, CLK1, VMP1, CMTM6, LDHA, NSMAF, FAM110B, UBE2D3, GNB4, MEF2D, DENND3, ARL8B, ARIH1, CSF2RA, CYTH1, UGCG, FOXK2, AGFG1, TTYH3, ERGIC1, HSPA1A, NFKB1, HIF1A, LIMD1, CTNNB1, SEC14L1, C9orf72, KCNMA1, HERPUD1, BNIP3L, CCNY, REL, PER1

Column: NIHMS2099510-supplement-3.xlsx-DLAM_gene_sets-Unnamed_22
Genes (516): SPCS1, DNAJB11, SERPINB6, PSAP, C1QA, GLMP, LILRA2, PLIN2, NCEH1, LGMN, SKAP2, F11R, MYOF, SIRT2, LAMP1, ATF3, GNAS, GSN, HEBP1, ACP5, SLC48A1, COXFA4L3, TXN, CAPNS1, PKM, DDOST, SIGMAR1, PLIN3, SLIRP, NDUFC1, CYFIP1, YWHAH, ANXA3, TF, MT1X, FCGR2A, PLBD2, MILR1, DHRS1, ANAPC13, RTN4, GET3, MRPL52, FES, PRDX4, LY96, NPTN, ADGRE1, PSMD8, TGFBI, SNX5, MGST3, CLEC4C, MAN2B1, ANXA4, LAMTOR3, PITPNA, ATF6B, AIF1, CARD19, DHRS3, RPN1, REXO2, EHD4, TMEM37, LCP1, COX7A2, MFSD12, NES, DAGLB, TSPAN17, TSPAN4, PTPN6, ERP29, MS4A6A, CPQ, SGK1, PON2, LAMTOR1, HEXA, EFHD2, PDGFA, M6PR, GPX4, LMAN1, APOE, AXL, MYLIP, SH3BGRL, TNFSF12, RABAC1, ATP6AP1, ANXA1, PSMB5, DUSP1, SMIM7, CLIC1, AP2M1, VMA21, C1QB, GLIPR1, UCP2, CLIC4, OLFML3, FCGR2C, BLVRB, CTTNBP2NL, MPEG1, RENBP, GRN, TRIM35, MFSD11, SAP30, TMEM256, CSF2RB, IQGAP1, CYB5R3, HSP90B1, TALDO1, TMEM119, SAT1, PPT1, NCF4, TMX4, GATM, ATP6V0B, GNGT2, ATP6V1F, TSPAN31, APLP2, SLC35B1, ZMYND15, MYADM, HSPA5, TPP1, ABCG1, STX3, SNX3, SQSTM1, NDUFC2, PTRHD1, CADM1, SIRPA, CLN8, LAMTOR5, GSTO1, SGPL1, NDUFC2-KCTD14, MCFD2, VTI1B, SH3GLB1, PDGFB, CEBPA, TMED10, SDHB, LPL, ARPC2, CALR, APBB2, S100A1, SLAMF9, PDLIM7, ARHGDIA, FKBP1C, PLP2, STX4, BAX, ATOX1, IGSF8, CST3, GNA12, PPFIA4, SYNGR1, CD300LB, MFSD1, DBI, COMMD1, SCPEP1, MYO1E, GCLM, EIF4EBP1, TRIM47, CAPZA2, RAB7B, PDIA6, ARPC1B, SCARB2, NOSTRIN, KCNN4, P2RY6, SDC3, RRBP1, LAIR1, PSMD1, CTSD, IL10RB, KCNK13, IRF5, MCEE, NUCB2, SLAMF7, LILRB2, CDC42, MAPK3, FCGR3B, DNASE2, SPR, SIRPB1, FUCA1, TMEM86A, SPTSSA, ACER3, CDK6, FUCA2, PLD3, TUBB6, ROMO1, FCGR1A, IGF1, PSMB6, GLTP, ADAM8, CD9, TPPP3, TMEM14C, NEDD8, CNPY2, CAPG, REEP5, PLA2G15, SMIM14, GUSB, LTBR, MMP12, TREM2, ANXA5, CX3CR1, CD36, PLEKHB2, PLEKHO1, NCF2, CKB, XBP1, RAC1, ATP1A1, ATP6V1C1, SLC37A2, ATP6AP2, RASSF3, CD48, FN1, CXCL16, GNG5, GNS, NCKAP1L, MRPS18B, GCSH, NENF, GBA1, SH2D1B, EPN1, NAA50, USF2, CLEC4D, ELOVL1, DSTN, RGS1, BAG1, PRKCD, ANGPTL2, GABARAP, NMT1, TMEM109, ECM1, MVP, HPGDS, ALCAM, BSG, PNP, MYDGF, HSD17B4, MRPL42, UNC93B1, ALOX5AP, SPSB2, TIPE2, CTSH, FCGR3A, CD81, HAVCR2, VPS29, NECAP2, MMP14, C3AR1, ALDOA, COTL1, CSF2RA, SLC15A3, DYNLL2, DAB2, LIPA, SPI1, GGH, TIMP2, TGFBR1, ATP6V1G1, DCAKD, TPI1, ADAM15, SLC29A1, PGAM1, PDLIM4, LGALS3, ITM2C, SOCS3, IRF8, FCGR2B, SLC27A1, ESD, UFSP2, EMP3, PACSIN2, ATP6V0D1, EMC7, CSF1R, MAP1LC3A, TSPO, SCOC, NUCB1, PGAP2, FCER1G, MS4A6E, BLNK, LAT2, CREG1, FKBP2, RAB1A, ASAH1, ZEB2, BLVRA, NDUFA2, C5AR1, ATP6V0E1, NAGLU, PLA2G7, EVI2A, SLC25A11, SERPINE1, ITGB5, GAPDH, UBL5, DPYSL2, CLEC5A, PGD, SIRPG, CD14, C1D, DYNLT3, PLTP, SDCBP, TNFSF13B, RSU1, APOBR, ACVRL1, ATP13A2, CLPTM1L, RNH1, ANPEP, TXNDC17, CRELD2, ITGA5, PSMD6, CD300LD, ARF1, LEPROT, CRLF2, TMBIM1, HEXB, LILRA1, MS4A7, TYROBP, TPD52, MAFB, ARL11, FCRL4, BASP1, NCF1, LAMP2, ABHD12, DNASE1L1, PRDX1, PARVB, DNMT3A, LAMTOR4, ALDH2, NDRG1, GPX1, TRAPPC2L, HCK, NDUFA12, HINT1, CTSC, TMBIM4, BRK1, C1QC, CTSB, SLC35E4, RHOC, PDIA3, CD63, MTMR10, GSTM1, APP, RGS10, BRI3, VDAC1, RCAN1, EMP1, ATP5IF1, TAF9, CD300A, GADD45G, GPR137B, TMEM141, GDE1, EMC2, ITGAX, UQCR11, SPP1, CD72, SLC6A6, DEGS1, LY86, CNDP2, TBCB, LILRB1, RNF13, LGALS1, MT1A, CPD, PCMT1, HGSNAT, CAMK1, SLC66A3, HMGCL, MRPL51, TNFAIP2, LMNA, CSTB, SNAPC5, RAB10, CUX1, NRP1, CTSS, LHFPL2, TMED9, LRP1, PEA15, CYTH4, COX5A, ARRB2, LRPAP1, TM2D2, SLC7A7, DPEP2, GPNMB, DTNBP1, DOK3, IER3IP1, NUDT9, CTSZ, PEDS1, FABP5, UQCRB, CTSA, SERF2, TCIRG1, VAMP8, SLC11A1, C1orf54, SSR4, SDC4, AKR1A1, CALM3, PKIB, METRNL, NDUFA1, TPM4, WDR83OS, TMEM106A, CYBA, ABCA1, VIM, TUBB2A, VAT1, UAP1L1, AP1S1, ERP44, NPC2, NDUFB8, RAB3IL1, VAMP3, APRT, LMO2, CUEDC2, SDF2L1, APOBEC1, CYBB, RALB, CMTM3, YWHAE, P2RX4, DYNLL1, CLEC12A, LRRC25, TMED3

Column: NIHMS2099510-supplement-3.xlsx-DLAM_gene_sets-Unnamed_23
Genes (29): CSTB, PSAP, APOC1, NPC2, CCL2, MMP9, S100A11, CD63, LGALS1, CTSD, SERF2, ANXA2, FABP5, S100A10, GAPDH, SPP1, SH3BGRL3, APOE, FN1, S100A6, CTSB, VIM, PFN1, EMP3, CD9, RNASE1, ANXA1, S100A4, MYL6

Column: NIHMS2099510-supplement-3.xlsx-DLAM_gene_sets-Unnamed_24
Genes (421): ATOX1, NDUFB2, MOB1A, B2M, DNPH1, MACROH2A1, RNF13, PPDPF, EVL, GUK1, LGALS9, GRN, FERMT3, LIMS1, COX14, LGALS1, AP3S1, IQGAP1, TAX1BP1, TMBIM6, DDAH2, COX5A, PLA2G7, UBE2L3, NPC2, CTSD, HM13, PLBD1, CHIT1, FTH1, UBE2I, HSPA8, RSL1D1, HMGN1, ACTG1, PDIA6, S100A11, MYDGF, ATP5F1A, ISCU, PSAP, RHOG, PTMS, SRI, MZT2B, LY6E, APOC1, TUBA1B, ARHGDIA, ATP6AP1, PSMA7, SLC66A3, SCARB2, EIF2S2, ACP5, DBI, UCP2, CPM, PSMD8, TGIF1, UQCRQ, COMT, GSTO1, MRPL20, PSMB3, GPSM3, CTSS, TMEM147, CD164, ATP5MC3, CHI3L1, COX17, ATP1B1, ACADVL, UQCRC2, NDUFB4, BLOC1S1, LTA4H, ATP5F1E, ARHGAP18, ITGB2, CUTA, IL1RN, ANXA11, HADHB, TIMM8B, HSPE1, ATP5F1B, CAP1, SEC61B, MSR1, TIMP2, TMEM59, NCF2, SQSTM1, NAA20, ELOC, PRR13, ANAPC16, NDUFC2, REEP5, RAB7A, CXCL16, RNH1, PLTP, TYROBP, VPS29, SPP1, MDH1, ATP6V1B2, CCDC88A, MSN, RNF7, HSPB1, GPNMB, SPARC, CAPZA1, SEPTIN7, COXFA4, ACTB, EPB41L2, TSC22D1, PRDX1, COX8A, ARPC3, TIMM13, MICOS13, VIM, APRT, NUPR1, ARL6IP1, GRB2, ACTR3, ZNF706, MMP9, USF2, PLD3, TPP1, IFNGR2, ATP6V1G1, FGR, LSP1, GNG5, LAMTOR5, ALCAM, YWHAQ, LDHA, CAT, MGAT1, TMED9, SLIRP, NABP1, LAMP2, PFN1, CSDE1, NDUFC1, LIPA, ATP5IF1, SSR3, GPX4, CFL1, PRDX6, IGSF6, NENF, CD63, ANAPC11, SPCS2, CD52, DYNLL1, EIF5A, SRP14, TGOLN2, PLIN2, CTSZ, SSR4, PLEKHB2, CALM1, CREG1, DSTN, SOD2, SSU72, STMN1, CITED2, STX7, TMSB4X, GPX1, TMED10, PHPT1, RAB2A, CCL18, FABP5, FLNA, CD9, GTF3A, TSPO, ITGB1, WDR1, CD53, SDF2L1, DAD1, CLTA, COX6C, JPT1, BBLN, SDS, A2M, MICOS10, SH3BGRL, RABAC1, ANXA5, ATP5MC1, ADA2, CHCHD2, PKM, MTPN, AURKAIP1, AP2S1, TRMT112, GLIPR2, RARRES1, ENO1, PGK1, BCAP31, FKBP1A, SMS, EIF4G2, TIMP3, SYNGR2, CD44, PEBP1, PGAM1, CSTB, ERH, GNAI3, RHOC, NDUFS6, MGLL, HLA-A, CALM3, KDELR2, ENY2, HEXB, EIF5, CYSTM1, COX6A1, FUCA1, C19orf53, ATP6V0E1, TFRC, FABP4, CD99, IFI27L2, OS9, RGS1, PHLDA1, PPIA, FBP1, CISD2, C11orf58, TACC1, PPP1CA, IFI6, POMP, CYP27A1, SMCO4, UQCR10, LGMN, FKBP2, ATP6V1F, CDC37, ATP1B3, RAB1A, MGST3, FTL, CD84, SH3GLB1, LGALS3, GNAI2, MFSD1, FKBP8, CTSB, OAZ1, PSMB6, SRP9, OSTC, BAX, TPM4, TMEM230, SH3BGRL3, LMAN2, ELOB, NAGK, TALDO1, SF3B5, UQCRFS1, CYBA, VKORC1, GUSB, SAMHD1, SDC2, NDUFAB1, CALR, TRAPPC1, INSIG1, LPL, PLEK, ANXA2, COPE, LITAF, BEX4, SERF2, ATP5PB, NUCKS1, SET, CAPZA2, CD59, CORO1B, HNRNPC, DHRS9, ATRAID, CD68, CD36, M6PR, RAD23A, DRAP1, APLP2, NEDD8, NDUFAF3, ARPC1B, ARPC5, SNX3, P4HB, TUBA1A, ST13, TUBB, GYPC, ARPC4, SPI1, PSMA4, TREM2, ATP5F1D, SDCBP, DYNLRB1, GLUL, NDUFA2, BLVRB, BNIP3L, NDUFS5, BRI3, ALDOA, NICOL1, H2AZ1, LRP1, HSP90B1, LRPAP1, YWHAZ, NDUFA13, CTSL, RAB13, RNF181, NDUFB9, OAZ2, PRDX5, RHEB, AKR1A1, CTSA, ATP6V0D1, MYL6, NDUFA6, SNRPB, LCP1, LILRB4, ZYX, RAB11A, SERBP1, TRAM1, PARK7, ARF1, ABRACL, ASAH1, H2AJ, EMP1, CHCHD10, LSM4, RGCC, CDC42, NOP10, SUMO1, VDAC1, PDIA3, ATP6V0B, TMED2, SELENOT, ACTR2, CANX, SELENOW, ATP5ME, DAB2, UBB, AKR1B1, TXN, LAMP1, RTN4, LAPTM5, HSPA5, ATP6AP2, APOE, ARPC2, SMIM30, DPP7, BSG, LTAP1, TLN1, DNAJC8, GAPDH, UFC1, CAPG, YBX1, FDX1, COXFA4L3, LRRFIP1

Column: NIHMS2099510-supplement-3.xlsx-DLAM_gene_sets-Unnamed_25
Genes (108): MEF2C, UBA52, SNX10, NFKBIA, TNFAIP3, ITM2B, TSC22D3, HLA-DQB1, PHACTR1, FCER1A, SAT1, JAML, DNAJA1, TPT1, UQCRB, EMP3, RNASE6, PTMA, BTG1, FCGR2B, GSN, HLA-DQA1, PABPC1, SKP1, STK17B, FOSB, KLF2, DDX5, FKBP5, HLA-DRB5, FOLR2, MCL1, CSF1R, RSL24D1, CFP, IER2, H3-3B, MGST2, BIRC3, FGL2, HLA-DRA, DDIT4, CD74, TIMP1, SRSF3, RACK1, CXCR4, SERPINA1, NOP53, EGR1, ATP5MG, FCGR2A, JUNB, AIF1, AREG, CSNK2B, LST1, MAFB, VSIR, MS4A6A, ALOX5AP, HERPUD1, SLC25A6, CEBPB, RHOB, NDUFB5, SPG21, EEF1D, ARRDC3, CEBPD, VSIG4, LYVE1, NAMPT, IFI16, COMMD6, RNASE1, HLA-DPB1, FAU, CD14, FEZ2, FN1, XRCC5, AHNAK, FOS, ZFP36, EIF3E, FCN1, IFITM2, BTF3, CXCL8, EIF1, SRGN, AP1S2, HLA-DMA, NDUFV2, ZFP36L2, EEF1B2, SOCS3, CLEC10A, HLA-DPA1, PNRC1, S100A4, SYF2, EEF1A1, HLA-DRB1, NACA, CHMP1B, CST3

Column: NIHMS2099510-supplement-3.xlsx-DLAM_gene_sets-Unnamed_26
Genes (424): BTF3, ANP32B, RPS25, MAN1A1, ST13, AP1S2, RPL13, NCF2, TMEM230, NDUFA13, GADD45G, RPL41, CNIH1, PRDX1, EIF1, CPM, ALAS1, MYL6, TXN, CSDE1, DAD1, EEF1A1, EEF1B2, SDHD, S100A6, ANG, UQCR11, LITAF, BCAP31, EIF3K, RHOA, RPS27A, ZFAND1, OSBPL8, NDUFB2, COPRS, NDUFA6, NPC2, S100A13, TMSB10, SNX10, PKM, NPL, TBCA, NDUFA1, COX4I1, SMAP2, CCNI, SUMO2, CAP1, TYROBP, KGD4, TALDO1, RPL10, TMEM256, ANXA2, VAMP8, C3AR1, SRP9, MFSD1, COX8A, RPL9, NAP1L1, RPS17, PPDPF, RPS28, COXFA4, CHP1, GPNMB, CREG1, UQCRB, RPL19, GOLIM4, TMEM258, OLR1, GPX4, SLC35F6, RPL6, COX6A1, GLDN, RPLP0, PRDX3, GNG5, BBLN, RPS14, FGR, RPL31, RPL37A, ANAPC16, TMSB4X, NDUFB4, NENF, SPP1, SQSTM1, UBXN1, COX7A2, GYPC, RPS11, HINT1, RNF13, PLIN2, ANXA5, TUBA1B, RACK1, ASAH1, SMS, RHEB, UQCRH, LIPA, BRI3, DAB2, CD9, SERF2, RPL36A, TRMT112, SAP18, RPS2, POLR2L, COX6B1, ATP6AP1, AKR1B1, HSD17B14, CALM2, SYF2, EIF3H, RPS18, UBL5, PABPC1, HSD17B11, RPS4X, APOE, PMP22, FAU, CNBP, S100A10, ARPC2, ALDH1A2, RAB7A, RPS21, RNF130, PEBP1, RPL8, PTMA, COX5B, RAB5C, RPL30, RPL32, RPL34, NPM1, EIF3M, ELOB, PSAP, PIK3IP1, HIGD2A, LDHB, TSTD1, RPS3, YWHAQ, NDUFB9, CD37, CHCHD2, SNX5, RPS13, A1BG, OAZ1, RBX1, MORF4L1, RPL35, RPL36AL, EEF2, PCNP, COX5A, BCL2A1, RPS26, RPS19, DNASE2, S100A1, TPI1, RPS5, PPT1, SMCO4, ISCU, RPS8, SH3BGRL3, OST4, RPS27, BRK1, VIM, ATOX1, CAPG, GHITM, RAB13, RPL3, RPS7, CXCR4, EEF1D, LAMTOR1, RPL10A, EMP3, PSMA7, HLA-DPB1, S100A4, ARPC5, EVI2B, RPS24, RPL23A, NAA20, FTL, NEDD8, CPVL, ATP6AP2, RPS23, ATP6V1B2, LTA4H, MYO1E, VAT1, MACROH2A1, NUPR1, ABCA1, GSTP1, RSL1D1, RPL21, LTAP1, ATP6V1G1, GPX3, H2AZ1, UCP2, RHOC, PEPD, RWDD1, TPM3, MAFB, PLEK, RPL5, MPP1, SLC25A5, NDUFA11, COMMD6, RPS16, EIF4EBP1, EIF3F, CLEC2B, VAPA, DYNLL1, MS4A7, WIPF3, CSNK2B, CD68, RPL22, CCL3, POMP, COX7A2L, RPL7A, SCIN, RAMP1, ROMO1, CYSTM1, RNASE1, LGALS3, RPL24, CIAO2A, CHMP4B, UBA52, RAB42, FIS1, RPL11, RPS12, RPL29, UXT, RPL28, FCGR2B, NOP10, RPS9, LGALS1, CD59, ATP6V1F, SDCBP, RPL39, ARID5B, ERH, AP3S1, RPL17, LIMS1, SLC25A3, LAMTOR5, MYL12A, S100A11, ACTG1, PLA2G7, PLD3, EIF4E, CIB1, DNPH1, RPL36, LSP1, RPL18, DBI, PSMA2, RPL15, ACTR3, CSTB, SEC61G, GCLC, RPLP1, PTPRG, ATP1B1, CMPK1, CXCL16, SSR3, ARPC3, SPTSSA, CHI3L1, EIF3L, LDHA, RPL12, CHMP2B, SRP14, CTSD, LGMN, ESD, UBB, COX6C, CLIC1, RSL24D1, ELOC, RPSA, SH3BGRL, MIF, PFDN5, DRAM2, SNRPD2, IGBP1, RPLP2, RBM3, CHCHD6, MGST3, EIF3E, FABP5, IL4I1, RPL27A, RPL35A, C11orf58, RPL26, HNRNPA1, COX7B, PAIP2, CD83, APOC1, PFN1, HMGN2, LGALS9, RPL27, PDPN, DSTN, ACTB, RPL14, GAPDH, LILRA4, PADI2, RPL38, RNH1, UBE2L6, RPL18A, PDK4, SDC2, GSTO1, NDUFAF3, RPS15A, TMEM14C, MYL12B, BLOC1S2, ENO1, RPS10, MDH1, FABP3, TAGLN2, TOMM7, RPL23, CTSL, TRAM1, FBP1, CALM1, FNIP2, FXYD5, SKP1, NDUFB5, FTH1, MSR1, SRI, APRT, ALCAM, RPS6, RASGEF1B, BLVRB, ATP6V0E1, YBX1, PPP1CA, RPS15, RPL7, RPL4, RAP1A, AP2S1, SNX3, ITGB1, GABARAPL2, RPL13A, HEXB, RGCC, CAPZA2, LY96, IFI27L2, RPS29, CD63, SCP2, COX7C, CFL1, GDI2, SUMO3, PTMS, RPS3A, CFD, CRYL1, PRDX6, RPS20

Column: NIHMS2099510-supplement-3.xlsx-DLAM_gene_sets-Unnamed_27
Genes (110): SUSD3, HSPA5, GNLY, MKNK1, SLC9A9, PREX1, IL17RA, SLC8A1, ADGRG1, ANKRD44, HSPB1, NAV3, H2BC18, IER2, PLCB2, TLR10, SLCO2B1, PFKFB3, CSF1R, CACNB4, PALD1, ADAM28, MT-ND2, MAP3K8, MT-CO1, H2BC21, MT-CO2, CX3CR1, XAF1, HSPA1A, SEMA4D, LUC7L3, ITGAM, RUNX1, SLC25A37, SAT1, CTTNBP2, TLN2, HSPE1, SLC4A7, MRC1, CHD1, IER3, HSPH1, N4BP2L2, MDM4, HERPUD1, P2RY13, CHD9, SRGAP2B, SRGAP2C, FOS, UBC, IFI16, PNISR, MEF2A, INPP5D, HNRNPA2B1, CHD7, USP53, LYVE1, FSCN1, KHDRBS3, RHOB, SERPINB9, MAF, C3, MCF2L, SRGAP2, GOSR2, HSPA1B, HSPA6, HAMP, TTC14, ITPR2, LPAR6, ABHD11, SOX4, MEF2C, MYO1F, MT-CO3, RNASET2, ITM2B, CSF3R, CPED1, ITM2C, PTPRE, TLE4, FGD2, RHBDF2, IL6ST, KCNMB1, FOLR2, BIN2, TNFSF10, BLNK, DENND3, ATM, BCO2, SRGAP1, SPECC1, SRSF7, FRMD4A, PKN2, SLC2A3, NAIP, P2RY12, ZFP36L2, MLXIPL, MT-ND3
